Paper: PMC11096111
Source: Rummagene, which extracts columns of genes from supplementary tables. Genes are given as human symbols even where the study used another organism, and not in the table's order.

Column: 41588_2024_Article_1720.nxml-Table_1-Nearest_genea
Genes (30): ABHD12, ACVR1C, ADH1B, ALDH2, APOH, BICC1, COBLL1, GPAM, GYPC, HKDC1, HLA-DQB1, HSD17B13, ICE2, IRF5, KLB, KLLN, MTARC1, MTTP, PDE4B, PNPLA3, SERPINA1, SH2B3, SHROOM3, SLC9A4, STRN, TM4SF4, TNFSF10, TOR1B, TRIB1, ZNF827

Column: 41588_2024_1720_MOESM4_ESM.xlsx-S2-Unnamed_5
Genes (9): ADH1B, GPAM, HAAO, HSD17B13, MTARC1, PDE4B, PNPLA3, SERPINA1, TRIB1

Column: 41588_2024_1720_MOESM4_ESM.xlsx-S3-Unnamed_5
Genes (11): ADH1B, ALDH2, GPAM, GYPC, HLA-DQB1, HSD17B13, MTARC1, PDE4B, PNPLA3, SERPINA1, TRIB1

Column: 41588_2024_1720_MOESM4_ESM.xlsx-S6-Unnamed_5
Genes (247): ABCB1, ABCG8, ABHD12, ABHD16B, ABO, ACOX2, ACSL6, ACTG1, ACTR3, ADAMTS7, ADGRL2, AGBL2, AGPAT5, AHNAK, AKNA, ANO5, ANPEP, APBA3, APOE, APOH, APOL3, ARAP1, ARGLU1, ARHGEF28, ARID1A, ARL15, ASCL4, ATOSA, ATP4A, ATP5F1B, ATP5IF1, BACH1, BANF2, BCL2, BCL2L13, BEND7, BPTF, BRWD1, CASP10, CCDC77, CCND2, CD276, CD2AP, CDC42BPA, CDK18, CDK6, CDKN1A, CEP68, CFH, CHEK2, CKB, CLCN6, COBLL1, COL4A2, COQ3, CSHL1, CSMD1, CYFIP2, CYP11B2, CYP19A1, CYP2A6, CYP4F2, DAND5, DCAF12, DCAF5, DEF6, DHRS9, DIAPH1, DIP2B, DLG5, DMTN, DNM3, DNMT1, DRAM2, E2F3, EFCAB13, EFHD1, EFNA1, EFNA5, EI24, EPB41L4B, EPHA1, ERLIN1, ETV5, ETV6, EYA2, EZR, FAM222B, FAM227B, FCGR2B, FCSK, FGFR1, FOXN2, FOXN3, FRK, FRMD8, FTO, FURIN, GATA4, GGT7, GPAM, GPT, GRAMD2A, GSTM2, GSTT2B, H2BC18, H3-3B, HGFAC, HHIP, HKDC1, HMBS, HMGA2, HNF1B, HNF4A, HPR, HPSE2, HSPA4, IFT80, IL32, ITGA1, JARID2, JMY, KLF10, KLF14, KLF15, KMT5A, KRAS, L2HGDH, L3MBTL3, LAMA5, LCORL, LDHC, LEPR, LIPA, LIPC, LRRC8E, MACROD2, MAFF, MAP3K20, MAPK10, MAST3, MBNL1, MEF2D, MERTK, MET, MINK1, MLH1, MLIP, MLXIP, MLXIPL, MPRIP, MTARC1, MTTP, MYCT1, MYO18B, NEU2, NINJ1, NIPSNAP2, NLRP3, NPC1, NRIP1, NRXN3, NSG2, NUP210, NYNRIN, OR5D3, PANX1, PATJ, PCM1, PDE4D, PDS5B, PEPD, PGCKA1, PIK3AP1, PKN2, PLA2G12B, PLCB3, PLCE1, PLEKHA3, PLEKHA6, PNP, PNPLA3, POM121C, PPARG, PRAG1, PRKAG3, PTBP1, PTCH1, PTPN11, PTPN22, PTTG1IP, PXMP4, RAC1, RBMS3, RIN2, RNF213, RORA, RP1, RP1L1, RREB1, RSPO3, RSRP1, SAE1, SBF1, SERPINA1, SESN1, SETD6, SETDB1, SH2B1, SH2B3, SHMT1, SHROOM3, SIAH2, SIGLEC9, SKI, SLC12A8, SLC22A3, SLC2A2, SLC2A4, SLC33A1, SLC43A1, SLX4IP, SMG6, SOX6, SP1, SPINT2, SRP14, TBC1D22B, TENM4, TGDS, TM6SF2, TMC4, TMEM106B, TMEM247, TMPRSS11E, TOR1B, TRIM5, UBE2D3, USP3, VEGFA, WDR91, ZBTB7C, ZFAND4, ZFP91, ZMIZ1, ZMIZ2, ZNF827

Column: 41588_2024_1720_MOESM4_ESM.xlsx-S7-Unnamed_5
Genes (320): A1CF, ABCC2, ABO, ACSS3, ACTG1, ACTR3, ACVR1C, ADGRL2, ADH1B, AHNAK, AKR1A1, AKR1C4, ALDH1A2, ANKRD17, AOC1, APOE, APOH, ARAP2, ARHGAP24, ARHGEF15, ARHGEF26, ARL15, ASAP3, ASCL4, ASTN2, BASP1, BCL2, BCL2L11, BHMT, BICC1, BICRA, BIRC6, BPTF, C9orf72, CACNA2D1, CALD1, CALN1, CAMK2G, CAPN3, CATSPER2, CAVIN1, CBLB, CCDC30, CCDC50, CCND1, CCND2, CD276, CDC42BPA, CDH1, CDH23, CDK18, CDK6, CELSR2, CEP120, CEPT1, CHD9, CHEK2, CIT, CLMB, COBLL1, COL4A1, COLEC10, COLEC11, CREB5, CYFIP2, CYP26A1, CYP2W1, CYP7A1, CYTH1, DAAM1, DCAF4, DEFB136, DHRS9, DIXDC1, DLG4, DLG5, DMRTA2, DMTN, DNAH9, DNMT3B, DOP1B, E2F3, EFHC1, EFHD1, EFNA5, EHBP1, EHF, ELF1, ELMO1, EPHA1, ETV6, EVA1A, EVA1C, FAM13A, FAM222B, FAM227B, FAM53B, FARP1, FARP2, FCHO1, FGFR2, FLACC1, FLRT1, FOXN2, FOXN3, FOXO3, FOXP1, FPR1, FSHB, FUT6, GALNT3, GALNT4, GCKR, GGT1, GIP, GLIS3, GNAI2, GOLPH3L, GPN2, GPR39, GTF2E2, HGFAC, HHIP, HMGB1, HNF1B, HNF4A, HNF4G, HNRNPK, HNRNPUL1, ICAM1, IFT38, IFT80, IGF1R, IKZF3, ILRUN, INHBE, INO80C, IQCH, IQGAP2, IRF2BPL, ITGA1, ITPR1, JAG1, JARID2, JMY, JOSD1, KALRN, KCNJ15, KIF26A, KLB, KLF15, KLF5, KLHDC7A, KMT2A, KRAS, L3MBTL3, LAG3, LCE6A, LITAF, LOC105379561, LRRFIP2, MACROD2, MAG, MAML3, MAP2K2, MAU2, MCC, MET, MGAT1, MICAL3, MLIP, MLXIP, MLXIPL, MMP15, MOV10, MPRIP, MRPL3, MTA3, MTF2, MUC6, MYCT1, MYO1B, MYO9A, NAT2, NAT8, NAV2, NBEAL2, NCAM1, NCOR2, NDUFAF6, NEU2, NF1, NFIB, NGRN, NINL, NOTCH2, NR1H4, NR1I2, NRBF2, NTSR1, NUDT16L1, OR4C16, P2RX3, PACS1, PALM3, PARD3, PARVB, PBRM1, PDE4B, PERM1, PGAP6, PGCKA1, PGM1, PHLDA3, PIK3AP1, PIP4K2A, PKD1, PKN2, PKN3, PLEKHA6, PMFBP1, PNKD, POM121C, PPARG, PPP6R2, PRELID2, PRMT6, PROSER2, PRRC2B, PTBP1, PTPN3, PTTG1IP, RALGPS1, RASIP1, RASSF5, RBM27, RBMS3, REPS1, RERG, RGP1, RIC1, RORA, RORC, RP1L1, RREB1, RSPO3, SBNO1, SDC1, SEMA4A, SENP6, SENP7, SERPINA1, SERTAD2, SH3PXD2B, SH3YL1, SHROOM3, SIL1, SLBP, SLC12A5, SLC16A12, SLC22A1, SLC2A2, SLC39A8, SLC4A8, SLC9A4, SLF2, SMNDC1, SORBS2, SOX5, SPATA13, SPATA20, SPG11, SPINT2, SRGAP1, SRP14, ST3GAL4, STAG1, STRBP, STRN, SULF2, SUSD3, SYNJ2, TAL1, TBC1D8, TCF12, TCF7L2, TENM2, TENM4, TET1, TFEB, TGFA, THADA, THRB, TM4SF4, TMEM207, TMEM50B, TMEM98, TNFAIP8, TNFRSF10A, TNPO1, TOP1, TTC34, UBASH3B, UBE2L3, UGT2B15, UNK, USP3, VEGFA, VMP1, WWC2, YES1, ZBTB46, ZBTB7C, ZFHX3, ZFP91, ZFPM1, ZMIZ2, ZNF747, ZNF827, ZNRF2

Column: 41588_2024_1720_MOESM4_ESM.xlsx-S8-Unnamed_5
Genes (29): ABHD12, ACVR1C, ADH1B, APOE, APOH, BICC1, COBLL1, GPAM, HKDC1, HSD17B13, ICE2, IRF5, KLB, KLLN, MTARC1, MTTP, PDE4B, PNPLA3, SERPINA1, SH2B3, SHROOM3, SLC9A4, STRN, TM4SF4, TM6SF2, TNFSF10, TOR1B, TRIB1, ZNF827

Column: 41588_2024_1720_MOESM4_ESM.xlsx-S10-Unnamed_5
Genes (29): ABHD12, ACVR1C, ADH1B, APOH, BICC1, COBLL1, GPAM, GYPC, HKDC1, HLA-DQB1, HSD17B13, ICE2, IRF5, KLB, KLLN, MTARC1, MTTP, PDE4B, PNPLA3, SERPINA1, SH2B3, SHROOM3, SLC9A4, STRN, TM4SF4, TNFSF10, TOR1B, TRIB1, ZNF827

Column: 41588_2024_1720_MOESM4_ESM.xlsx-S11-Unnamed_3
Genes (35): ABHD12, ACVR1C, ADH1B, ALDH2, APOE, APOH, ATAD1, BICC1, COBLL1, GPAM, GYPC, HAAO, HKDC1, HSD17B13, ICE2, IRF5, KLB, MAMSTR, MBOAT7, MTARC1, MTTP, PDE4B, PNPLA3, SERPINA1, SH2B3, SHROOM3, SLC17A2, SLC9A4, STRN, SUGP1, TM4SF4, TNFSF10, TOR1B, TRIB1, ZNF827

Column: 41588_2024_1720_MOESM4_ESM.xlsx-S12-Unnamed_4
Genes (36): ABHD12, ACVR1C, ADH1B, APOE, APOH, BICC1, COBLL1, ERLIN1, GCKR, GPAM, GUSB, GYPC, HFE, HKDC1, HSD17B13, ICE2, IRF5, KLB, KLLN, MAMSTR, MTARC1, MTTP, PDE4B, PNPLA3, SERPINA1, SH2B3, SHROOM3, SLC9A4, STRN, TM4SF4, TM6SF2, TNFSF10, TOR1B, TRIB1, ZFP36L2, ZNF827

Column: 41588_2024_1720_MOESM4_ESM.xlsx-S14-Unnamed_1
Genes (30): ABHD12, ACVR1C, ADH1B, ALDH2, APOH, BICC1, COBLL1, GPAM, GYPC, HKDC1, HSD17B13, ICE2, IRF5, KLB, KLLN, MTARC1, MTTP, PDE4B, PNPLA3, RASIP1, SERPINA1, SH2B3, SHROOM3, SLC9A4, STRN, TM4SF4, TNFSF10, TOR1B, TRIB1, ZNF827

Column: 41588_2024_1720_MOESM4_ESM.xlsx-S16-Unnamed_2
Genes (16): ADH1B, ALDH2, APOE, CEP112, GPAM, HFE, HSD17B13, MAMSTR, MTARC1, MTTP, PNPLA3, PYGB, SERPINA1, SH2B3, TM6SF2, TMC4

Column: 41588_2024_1720_MOESM4_ESM.xlsx-S17-Unnamed_6
Genes (17): ABHD12, ACVR1C, BICC1, ENTPD6, GINS1, HKDC1, HSD17B13, MAMSTR, MBOAT7, NINL, NTN5, PNPLA3, PYGB, RASIP1, SUPV3L1, TMC4, TOR1B

Column: 41588_2024_1720_MOESM4_ESM.xlsx-S18-Unnamed_3
Genes (12): ABHD12, GINS1, HKDC1, HSD17B13, MAMSTR, MBOAT7, NTN5, PYGB, RASIP1, SUPV3L1, TMC4, TOR1B

Column: 41588_2024_1720_MOESM4_ESM.xlsx-S18-Unnamed_4
Genes (13): ABHD12, ENTPD6, GINS1, HKDC1, HSD17B13, MAMSTR, MBOAT7, NTN5, PYGB, RASIP1, SUPV3L1, TMC4, TOR1B

Column: 41588_2024_1720_MOESM4_ESM.xlsx-S19-Unnamed_6
Genes (8): ABHD12, HSD17B13, MTARC1, NINL, PYGB, SUGP1, TOR1B, TRMT10A

Column: 41588_2024_1720_MOESM4_ESM.xlsx-S21-Unnamed_1; 41588_2024_1720_MOESM4_ESM.xlsx-S21-Unnamed_2
Genes (39): AFF1, ANXA2, APOC1, APOE, ATXN2, BCAT2, BRAP, CACNG8, COPE, CXCL10, CXCL9, FGF21, GPAM, HKDC1, HOMER3, IFI27, KDELR1, LAIR1, LILRA2, LILRA4, MARK4, MTTP, NDUFA13, PARVB, PBX4, PDE4B, PNPLA3, PPP1R15A, PYGB, SLC17A1, SLC17A4, SMAD1, TM6SF2, TNFSF10, TOR1B, TSPAN15, TTYH1, UBE2D1, WWTR1

Column: 41588_2024_1720_MOESM4_ESM.xlsx-S22-Unnamed_1
Genes (375): ABHD12, ACAD10, ACSL5, ACSS1, ACVR1, ACVR1C, ADH1A, ADH1B, ADH4, ADH5, ADH6, ADH7, AFF1, ALDH2, ANKUB1, ANXA2, APMAP, APOC1, APOC2, APOC4, APOE, APOH, ARMC6, ART3, ASB2, ASB6, ATAD1, ATP13A1, ATP6V1F, ATXN2, BAX, BCAM, BCAT2, BCL3, BICC1, BLOC1S3, BORCS8, BORCS8-MEF2B, BRAP, BTN2A2, BTN3A1, BTN3A2, C19orf73, C1orf115, C4orf17, C4orf36, C4orf51, C9orf50, C9orf78, CA11, CACNG6, CACNG7, CACNG8, CALU, CBLC, CCDC136, CCDC158, CDC42EP5, CEACAM16, CEACAM19, CEBPZ, CEP112, CERS1, CGB1, CGB2, CGB3, CGB5, CGB7, CGB8, CILP2, CISD1, CKM, CLASRP, CLPTM1, CNOT3, COBLL1, COMMD2, COPE, CP, CST7, CUX2, CXCL10, CXCL11, CXCL9, CYTH2, CYTIP, DAPP1, DBP, DDX21, DDX24, DDX49, DDX50, DHDH, DMP1, DNAJB14, DSPP, ECT2, EFCAB6, EIF2AK2, EIF4E, EMP3, ENTPD6, ERCC2, ERMN, ERP29, FAM181A, FAM241B, FAM47E, FEZ2, FGF21, FLNC, FNBP1, FTL, FUT1, FUT2, GALNT5, GARIN1A, GARIN1B, GATAD2A, GDF1, GEMIN7, GHSR, GINS1, GMIP, GPAM, GPATCH11, GPR107, GRB14, GRIN2D, GRWD1, GSC, GYPC, GYS1, H1-1, H1-2, H1-3, H1-4, H1-6, H2AC1, H2AC6, H2AC7, H2AZ1, H2BC1, H2BC4, H2BC5, H3C4, H4C3, H4C8, HAAO, HAPLN4, HEATR5B, HFE, HILPDA, HK1, HKDC1, HLTF, HLX, HOMER3, HPS3, HRC, HSD17B11, HSD17B13, HSD17B14, ICE2, IFI27, IFI27L1, IFI27L2, IGSF23, IL18R1, IL18RAP, IL1R1, IL33R, IL36R, IPMK, IRF5, IZUMO1, KCNA7, KCNJ14, KDELR1, KIFBP, KLB, KLC3, KLHL5, KLHL8, KLLN, LAIR1, LAIR2, LAMTOR3, LENG1, LENG8, LHB, LIAS, LILRA1, LILRA2, LILRA4, LILRA5, LILRA6, LILRB1, LILRB2, LILRB3, LILRB5, LIN7B, LMTK3, LPAR2, LSM6, MAMSTR, MAPKAPK5, MARK1, MARK4, MAU2, MBOAT7, METAP1, METTL2B, MMAA, MTARC1, MTARC2, MTTP, MYADM, NAA25, NANP, NCAN, NCEH1, NCS1, NDUFA13, NDUFA3, NDUFAF7, NECTIN2, NEUROG3, NINL, NKPD1, NLRP12, NR2C2AP, NSMCE2, NTF4, NTMT1, NTN5, NUCB1, NUDT9, NUP54, ODAD1, OPN1SW, OSCAR, OTUB2, OXER1, PAPSS2, PARVB, PARVG, PBX4, PDE4B, PHETA1, PLEKHA4, PNPLA3, PNPLA5, POLR1G, PPFIA3, PPP1R13L, PPP1R15A, PPP1R37, PPP4R4, PRKCA, PRKCG, PRKD3, PRPF31, PRRX2, PTEN, PTGES, PVR, PYGB, RASIP1, RELB, RFC1, RFXANK, RNF13, RPL18, RPL9, RPS9, RUVBL2, SACK1E, SAMM50, SCARB2, SCGN, SERPINA1, SERPINA10, SERPINA11, SERPINA12, SERPINA3, SERPINA4, SERPINA5, SERPINA6, SERPINA9, SH2B3, SHISAL1, SHROOM3, SLC10A6, SLC17A1, SLC17A2, SLC17A3, SLC17A4, SLC25A42, SLC38A11, SLC67A2, SLC9A2, SLC9A4, SMAD1, SMIM14, SMO, SNRNP70, SOWAHB, SPACA4, SPARCL1, SPHK2, SQLE, SRGN, STOX1, STRN, SUGP1, SUGP2, SULT2B1, SULT4A1, SULT6B1, SUPV3L1, SYNGR4, TACR2, TARM1, TECTB, TFAM, TFPT, TM4SF1, TM4SF18, TM4SF4, TM6SF2, TMC4, TMEM116, TMEM143, TMEM156, TMEM161A, TMEM182, TNFSF10, TNPO3, TOMM40, TOR1A, TOR1B, TRAFD1, TRAPPC6A, TRIB1, TRIM38, TRMT10A, TRPM4, TSEN34, TSPAN15, TSPAN33, TSSK6, TTYH1, TULP2, UBE2D1, UBE2K, UGDH, UPF1, USP20, VIT, VPS26A, VSTM1, VSX1, WASHC5, WDR19, WWTR1, YJEFN3, ZDHHC6, ZFP36L2, ZNF101, ZNF14, ZNF180, ZNF296, ZNF337, ZNF827

Column: 41588_2024_1720_MOESM4_ESM.xlsx-S22-Unnamed_2
Genes (374): ABHD12, ACAD10, ACSL5, ACSS1, ACVR1, ACVR1C, ADH1A, ADH1B, ADH4, ADH5, ADH6, ADH7, AFF1, ALDH2, ANKUB1, ANXA2, APMAP, APOC1, APOC2, APOC4, APOE, APOH, ARMC6, ART3, ASB2, ASB6, ATAD1, ATP13A1, ATP6V1F, ATXN2, BAX, BCAM, BCAT2, BCL3, BICC1, BLOC1S3, BORCS8, BRAP, BTN2A2, BTN3A1, BTN3A2, C19orf73, C1orf115, C4orf17, C4orf36, C4orf51, C9orf50, C9orf78, CA11, CACNG6, CACNG7, CACNG8, CALU, CBLC, CCDC136, CCDC158, CDC42EP5, CEACAM16, CEACAM19, CEBPZ, CEP112, CERS1, CGB1, CGB2, CGB3, CGB5, CGB7, CGB8, CILP2, CISD1, CKM, CLASRP, CLPTM1, CNOT3, COBLL1, COMMD2, COPE, CP, CST7, CUX2, CXCL10, CXCL11, CXCL9, CYTH2, CYTIP, DAPP1, DBP, DDX21, DDX24, DDX49, DDX50, DHDH, DMP1, DNAJB14, DSPP, ECT2, EFCAB6, EIF2AK2, EIF4E, EMP3, ENTPD6, ERCC2, ERMN, ERP29, FAM181A, FAM241B, FAM47E, FEZ2, FGF21, FLNC, FNBP1, FTL, FUT1, FUT2, GALNT5, GARIN1A, GARIN1B, GATAD2A, GDF1, GEMIN7, GHSR, GINS1, GMIP, GPAM, GPATCH11, GPR107, GRB14, GRIN2D, GRWD1, GSC, GYPC, GYS1, H1-1, H1-2, H1-3, H1-4, H1-6, H2AC1, H2AC6, H2AC7, H2AZ1, H2BC1, H2BC4, H2BC5, H3C4, H4C3, H4C8, HAAO, HAPLN4, HEATR5B, HFE, HILPDA, HK1, HKDC1, HLTF, HLX, HOMER3, HPS3, HRC, HSD17B11, HSD17B13, HSD17B14, ICE2, IFI27, IFI27L1, IFI27L2, IGSF23, IL18R1, IL18RAP, IL1R1, IL33R, IL36R, IPMK, IRF5, IZUMO1, KCNA7, KCNJ14, KDELR1, KIFBP, KLB, KLC3, KLHL5, KLHL8, KLLN, LAIR1, LAIR2, LAMTOR3, LENG1, LENG8, LHB, LIAS, LILRA1, LILRA2, LILRA4, LILRA5, LILRA6, LILRB1, LILRB2, LILRB3, LILRB5, LIN7B, LMTK3, LPAR2, LSM6, MAMSTR, MAPKAPK5, MARK1, MARK4, MAU2, MBOAT7, METAP1, METTL2B, MMAA, MTARC1, MTARC2, MTTP, MYADM, NAA25, NANP, NCAN, NCEH1, NCS1, NDUFA13, NDUFA3, NDUFAF7, NECTIN2, NEUROG3, NINL, NKPD1, NLRP12, NR2C2AP, NSMCE2, NTF4, NTMT1, NTN5, NUCB1, NUDT9, NUP54, ODAD1, OPN1SW, OSCAR, OTUB2, OXER1, PAPSS2, PARVB, PARVG, PBX4, PDE4B, PHETA1, PLEKHA4, PNPLA3, PNPLA5, POLR1G, PPFIA3, PPP1R13L, PPP1R15A, PPP1R37, PPP4R4, PRKCA, PRKCG, PRKD3, PRPF31, PRRX2, PTEN, PTGES, PVR, PYGB, RASIP1, RELB, RFC1, RFXANK, RNF13, RPL18, RPL9, RPS9, RUVBL2, SACK1E, SAMM50, SCARB2, SCGN, SERPINA1, SERPINA10, SERPINA11, SERPINA12, SERPINA3, SERPINA4, SERPINA5, SERPINA6, SERPINA9, SH2B3, SHISAL1, SHROOM3, SLC10A6, SLC17A1, SLC17A2, SLC17A3, SLC17A4, SLC25A42, SLC38A11, SLC67A2, SLC9A2, SLC9A4, SMAD1, SMIM14, SMO, SNRNP70, SOWAHB, SPACA4, SPARCL1, SPHK2, SQLE, SRGN, STOX1, STRN, SUGP1, SUGP2, SULT2B1, SULT4A1, SULT6B1, SUPV3L1, SYNGR4, TACR2, TARM1, TECTB, TFAM, TFPT, TM4SF1, TM4SF18, TM4SF4, TM6SF2, TMC4, TMEM116, TMEM143, TMEM156, TMEM161A, TMEM182, TNFSF10, TNPO3, TOMM40, TOR1A, TOR1B, TRAFD1, TRAPPC6A, TRIB1, TRIM38, TRMT10A, TRPM4, TSEN34, TSPAN15, TSPAN33, TSSK6, TTYH1, TULP2, UBE2D1, UBE2K, UGDH, UPF1, USP20, VIT, VPS26A, VSTM1, VSX1, WASHC5, WDR19, WWTR1, YJEFN3, ZDHHC6, ZFP36L2, ZNF101, ZNF14, ZNF180, ZNF296, ZNF337, ZNF827

Column: 41588_2024_1720_MOESM4_ESM.xlsx-S23-Unnamed_1
Genes (19): ACVR1C, ADH1B, ALDH2, APOE, GPAM, HKDC1, HSD17B13, MAMSTR, MTARC1, MTTP, PDE4B, PNPLA3, PYGB, SERPINA1, SH2B3, TM6SF2, TMC4, TNFSF10, TOR1B
